Paper: PMC12721686
Gene lists read by software from the paper's tables and supplementary files (Rummagene). Names were converted to human gene symbols, whatever the organism studied; row order is not kept.

Column: juro-212-590-s001.pdf-10-HOXB13
Genes (7): BRCA1 BRCA2 HOXB13 MET MSH2 MSH6 TP53
